Paper: PMC6337793
Gene lists read by software from the paper's tables and supplementary files (Rummagene). Names were converted to human gene symbols, whatever the organism studied; row order is not kept.

Column: 12885_2019_5276_MOESM1_ESM.xlsx-Sheet1-Table_S1
Caption: mRNA expression levels were normalized by the mean of two reference genes, CAS3 and EF**1**  Table S1. Details of PCR primers used for RT-qPCR. (XLSX 9 kb)
Genes (5): BACH2 CASC3 IFNG IL4 PRDM1

Column: 12885_2019_5276_MOESM2_ESM.xlsx-Sheet1-Table_S2
Caption: for 30 min and then washed twice. Antibodies used were as follows: CD45, CD19, CD**2**  Table S2. Antibodies used in the Flow cytometry analysis. (XLSX 9 kb)
Genes (10): CCR7 CD19 CD27 CD28 CD4 CD5 CD8A KLRB1 NCAM1 PTPRC
